Paper: PMC2938262
Source: Rummagene, which extracts columns of genes from supplementary tables. Genes are given as human symbols even where the study used another organism, and not in the table's order.

Column: 6605820x1.doc-0-Supplementary_Table_1_Differentially_expressed_genes_between_high_and_low_TIL_tumour_samples
Caption: Click here for additional data file
Genes (47): SCLY GBP1 HRG FST CTSH PXDN HMGA2 SCG5 BST2 MEST ANTKMT TNFRSF11B PSMB10 OPLAH FMOD OCLN JCHAIN LCN2 CXCL10 BEX4 ALCAM MYH10 SMARCD3 BEX2 CDH2 SERPINA1 TNFRSF9 HLA-B ENDOG MFAP5 BEX1 ZDHHC14 PTPRK CXCL9 CMIP IDO1 MB21D2 FAHD1 HPR CD7 OR7D2 HP PTEN APOL6 CCL5 SAT1 AGR2

Column: 6605820x1.doc-0-Supplementary_Table_1_Differentially_expressed_genes_between_high_and_low_TIL_tumour_samples_4
Caption: Click here for additional data file
Genes (51): RAB11FIP2 INTS1 PLXDC2 TIMP3 PLAAT2 GPR149 PLS3 CD2 TCF7L2 HLA-DRB5 BMX RPL22L1 SFT2D1 FAM114A1 RPP25 EGLN3 AFF2 HLA-DQB2 DKK1 EPSTI1 FABP4 IL2RG EXOSC1 DNAJC12 NKG7 ZNF281 CCL20 RAB11A NDN OR51I1 CPVL BASP1 XPNPEP2 ITGB4 HOXC6 P2RY2 SLC27A6 GDF15 BEX3 TREX1 XPNPEP1 SOSTDC1 TMOD1 DOK2 DUSP1 BRSK1 FKTN ARMCX3 HTATIP2 RO60 HDAC2

Column: 6605820x1.doc-1-Supplementary_Table_1_-_continued
Caption: Click here for additional data file
Genes (47): HOXD10 MAGEA2B COXFA4L3 HEY2 TRIM47 TM9SF3 TLX3 TMSB10 STXBP3 GTF2H5 JUND GALNT5 SERPINA3 IRF1 CARD9 CXCL8 SLC40A1 GMFB RPS12 GBP5 COL9A3 ATP1A2 RUNX3 TMEM243 MYRIP ATP8B4 SERPINE1 HSD17B6 MX1 CCT6B SERPINH1 EGR1 HSD17B14 NME3 FMO2 MLKL PARD3 ARL8A SNRPE NUCKS1 ACTN1 SFRP2 ZNF91 WDR36 CD74 TMEM144 ARL13B

Column: 6605820x1.doc-1-Supplementary_Table_1_-_continued_4
Caption: Click here for additional data file
Genes (47): EIF3A GNL3L IDH3A ITLN1 MAGEC1 HES6 PPP4R1 PLAAT4 HLA-DRB1 SGCB SRPX2 GTSF1 GGT1 SCG3 SPOCK1 ZDHHC18 TMX3 THEM6 SERPINB5 HOXA7 CCDC43 HPS6 COLGALT1 ANXA11 CCN2 TMEM38B DAD1 COL11A1 GGTLC2 PRSS22 GLMP SIRT6 IRX1 GZMA EBF1 NT5C2 TTYH2 GSDMD CDHR1 ZFP42 HMGN3 DRC11 TMEM47 ZFP36L1 ALDH6A1 HYI OR4K1

Column: 6605820x1.doc-2-Supplementary_Table_1_-_continued
Caption: Click here for additional data file
Genes (50): RASGRP1 CEBPB NDRG2 HMMR ERVW-1 DNMT3A SEMA5A STAT1 COX15 DHRS9 CXCR6 CARHSP1 GPAM ZBTB26 HLA-F KBTBD3 AMOTL2 CENPF NUDT17 CYB5A TEX264 MTMR9 TSPAN13 CAMK1G GUCY2F HIKESHI LAG3 MARCKS TF BARX1 LRATD1 TOMM7 RBBP7 SYDE1 MICOS10 CCL18 H1-8 FOSL1 PRKCI IRF4 RPS13 ATP6V1D LY75 PLIN3 PLEKHF2 FBN3 LDHB TNFRSF17 COL5A2 C10orf71

Column: 6605820x1.doc-2-Supplementary_Table_1_-_continued_4
Caption: Click here for additional data file
Genes (49): NLRP7 B4GALT5 PLIN2 RPL23A C11orf71 CCDC80 TPM2 ELP5 NEUROG3 ZKSCAN4 ZIC1 RRM2 SUSD3 MRM3 ZBTB6 SAMD9L FGB ERC1 GPR31 TAF13 PUM2 PACRG LTA4H ITGA8 POLR2I SP140 AGPAT2 AKAP12 FNDC3B CDV3 CREB3L4 HSD17B11 OR5D14 TSPO2 PRELP IL1R2 SYMPK EVA1B PPP3CB HSD11B1L UQCRC1 CNN1 SLC2A8 GRM3 UCK2 CDK5R1 MEX3D VPS4B TCF4

Column: 6605820x1.doc-3-Supplementary_Table_1_-_continued
Caption: Click here for additional data file
Genes (6): AK3 SNX9 TTLL12 NAT1 CHRAC1 IL32

Column: 6605820x1.doc-3-Supplementary_Table_1_-_continued_4
Caption: Click here for additional data file
Genes (6): RP9 ACAA2 LRRFIP2 ZNF277 CENPK HSP90AA1
